Source: Rummagene, which extracts columns of genes from supplementary tables. Genes are given as human symbols even where the study used another organism, and not in the table's order.

Genes (18): ATF3 ID3 PFN2 SNAI1 HES1 SNX22 CPXM2 EGR1 NR4A3 NR4A1 FOSB LAMC3 ID1 C19orf38 CSRNP1 LY75-CD302 ZFP36 NR4A2
Column: ijms-23-11515.nxml--Ensemble_ID
Caption: strong interactions, and MT2A, TYMP, COL1A1, and COL6A2 have already been associated with endometriosis (**Table 2**)  Differential expression proteins (DEPs) in endometriosis MenSCs and endometriosis-related genes/proteins in the literatureANXA3EPS8L2NUP62MT2ASF3A2TYMPLUC7L2ARL8BMANFACBD3COL1A1COL6A2APMAPSRP68NID2

Genes (15): COL1A1 MANF ANXA3 ARL8B LUC7L2 COL6A2 EPS8L2 SF3A2 SRP68 APMAP NUP62 TYMP ACBD3 NID2 MT2A
Column: ijms-23-11515.nxml--Official_Protein_Symbol

Paper: PMC9570451
